Paper: PMC12395705
Source: Rummagene, which extracts columns of genes from supplementary tables. Genes are given as human symbols even where the study used another organism, and not in the table's order.

Column: 11658_2025_780_MOESM6_ESM.xls-Protein_Groups-Gene_names
Genes (118): LETM1, SERTAD2, ALDH5A1, DDOST, ANKRD26, CCT2, PLD3, HNRNPL, HSPD1, PTBP1, P4HB, DDX6, CLPX, MAVS, PHGDH, RANGAP1, KPNA2, ACTG1, HADHA, MACC1, HTRA2, HSPA5, CKAP4, JUP, PKP1, DDX17, FLOT2, HSPA9, ALDH7A1, CCT8, TUFM, EIF4A3, PCCA, PMPCB, FLG2, IFIT2, ALDH9A1, XRCC5, GDI2, XRCC6, CCT7, USP14, RPSA, PLS3, ACADVL, KARS1, IFIT1, DDX5, LYZ, PRSS3, EIF3F, ANXA7, S100A8, NARS1, ETFA, PDIA6, CCDC146, PDIA4, PSMD11, VIM, EEF1G, ALB, NSF, HNRNPK, FAM135B, ENO1, CS, RPN1, MCCC1, DCD, ILF2, TARS1, TKT, PDIA3, HNRNPD, TUBB2B, DSP, SHMT2, EIF3L, TRIM38, HAT1, CCT4, PKM, CCT3, PC, SERPINB12, ATP5F1A, RNH1, DLD, SHROOM3, STIP1, PPP2R1A, HRNR, ALDH2, PAICS, ATP5F1B, NONO, CKB, TMPO, CCT6A, WARS1, DVL2, VAT1, AHCY, SYT9, TRIP13, JDP2, TRAP1, SERPINH1, FKBP4, PGD, HNRNPM, TRIM25, ACACA, CDC37, DSG1, RPL4, GPI

Column: 11658_2025_780_MOESM6_ESM.xls-Peptides-Gene_names; 11658_2025_780_MOESM6_ESM.xls-Modification-specific_peptides-Gene_Names; 11658_2025_780_MOESM6_ESM.xls-Evidence-Gene_names
Genes (127): KPNA2, LYZ, TARS1, SERPINH1, PC, TUFM, CCT3, XRCC5, PLS3, HSPA8, FLG2, CKAP4, EIF3F, DSP, PDIA3, PKP1, EIF2S3, ACADVL, ETFA, CCT8, ALDH7A1, ALDH5A1, DCD, PRSS3, ALB, PDIA6, HRNR, RPL4, TRIM25, PMPCB, TRIM38, FKBP4, PSMD11, CS, PPP2R1A, XRCC6, SHROOM3, SYT9, PDIA4, SERTAD2, ILF2, SHMT2, DDX5, JUP, ANXA7, PLD3, HNRNPD, ACACA, DLD, VIM, RPN1, MCCC1, P4HB, DSG1, LETM1, IFIT1, VAT1, FLOT2, TRIP13, ALDH9A1, CCT6A, USP14, ACTG1, AHCY, PGD, CCT2, PCCA, DVL2, RNH1, HADHA, NSF, EIF4A1, NONO, HNRNPL, DDX3X, ACTB, TMPO, CCDC146, S100A8, MACC1, KARS1, RPSA, CLPX, TUBB, HSPA5, RANGAP1, TKT, EEF1G, STIP1, CKB, HNRNPK, CDC37, GPI, ANKRD26, IFIT2, ENO1, SERPINB12, ALDH2, HNRNPH1, EIF3L, EIF4A3, CCT7, ANXA2, JDP2, HTRA2, TRAP1, DDOST, WARS1, PTBP1, NARS1, MAVS, DDX6, PKM, TUBB4B, ATP5F1B, HAT1, CCT4, HSPA9, PAICS, PHGDH, FAM135B, GDI2, ATP5F1A, HSPD1, HNRNPM, TUBB2B, DDX17

Column: 11658_2025_780_MOESM7_ESM.xls-Protein_Groups-Gene_names
Genes (212): PRSS3, OFD1, PCCA, SMC3, DNAAF5, KIF14, LTN1, TMF1, VPS52, UNC45A, MCM2, CEP85, MRE11, FLNA, TBC1D2B, NOL11, SACK1H, TBL3, GANAB, CEP85L, ESAM, PIBF1, MEIOC, UBA1, MCCC1, UBAP2, EIF3B, CEP135, SF3B3, TRIM38, TJP1, VCL, KDM1A, CEP131, LARS1, XRCC5, TSC1, UBA2, PALLD, HCFC1, IPO8, COPS3, CEP112, BCAS3, SF3B1, DHX15, ELP1, MYH9, EMC1, MYBBP1A, FLII, HNRNPUL1, CEPT1, GPATCH1, COPB1, VPS51, XRN1, MOGS, EPS15L1, CCAR2, ERBIN, TTK, HSP90AB1, SYNM, OCRL, DSC1, ILF3, GIGYF2, CYLD, TUBGCP2, TANGO6, COPA, IPO9, GIT1, GIGYF1, TRIM28, NPEPPS, MCM3, HNRNPU, IPO4, XPO5, CANX, CGN, DIRAS2, CASP8, WASHC5, JUP, FLG2, TJP2, GTF2I, PCM1, SEC63, BICD2, NNT, CTNND1, FTSJ3, LUZP1, DHX9, ALB, IPO5, MYO6, NOP2, AMOTL1, TNRC6C, IMMT, KPNB1, NUP107, RRP1B, LRPPRC, GARRE1, DVL2, TSR1, FAM135B, TNRC6B, KIF5B, SMC1A, EIF3A, KIF7, MGST1, UGGT1, NCKAP1, SYCP1, SPECC1, TP53BP2, CAND1, HK1, NUP93, ATXN2L, SUPT16H, IARS2, CC2D1A, STAT1, HSP90AA1, CSPP1, ATP2A2, EPB41L2, ENO1, RBM27, VARS1, REEP2, FASN, PSMD2, ESYT1, MCM5, OAS3, HDLBP, MYO1C, ANKRD18A, COPB2, CTTN, EPRS1, LARP1, NUP88, VPS18, IPO7, SSRP1, DCD, DVL3, LYZ, OBI1, ANKHD1, SPAG5, CAMSAP3, PSMD1, AXDND1, CPS1, ZC3HAV1, CLTC, XRN2, CCNT2, CCHCR1, RNF40, SYT9, ERN1, PC, MSH2, EPB41L3, CLPX, NCKAP5L, RANGAP1, HGS, ADAR, DSP, SMARCAD1, PELP1, EFTUD2, HSPA9, DSG1, NUP160, IRS4, DCTN1, EIF4ENIF1, NUP155, EEF2, AMOT, IQGAP1, PARP1, TFIP11, ACACA, CENPE, AP3D1, ACLY, ATP5F1A, MPHOSPH9, LUC7L3, CSE1L, SND1, TNPO1, EDC4, HAUS6, EIF4G2, UBAP2L

Column: 11658_2025_780_MOESM7_ESM.xls-Peptides-Gene_names; 11658_2025_780_MOESM7_ESM.xls-Modification-specific_peptides-Gene_Names; 11658_2025_780_MOESM7_ESM.xls-Evidence-Gene_names
Genes (220): ADAR, IQGAP1, KPNB1, COPA, IRS4, SUPT16H, MYO6, DSG1, NCKAP1, PC, CEP112, TRIM28, HSP90AA1, HAUS6, VARS1, SF3B1, BCAS3, ATP2A2, EMC1, SEC63, CAND1, CENPE, RRP1B, CTNND1, DHX15, ATP1A1, ENO1, AP3D1, GIT1, XRN2, ANKHD1, NOL11, CYLD, OAS3, CTTN, RANGAP1, MCM3, NUP93, ATXN2L, ERBIN, EPB41L3, PELP1, DNAAF5, IPO8, PALLD, ANKRD18A, ZC3HAV1, TANGO6, CCHCR1, FLNA, MCCC1, NOP2, EPS15L1, GIGYF1, MYBBP1A, ESAM, COPS3, REEP2, TJP1, MCM2, LRPPRC, HSP90AB1, BICD2, NCKAP5L, UBA1, IARS2, ALB, STAT1, TUBGCP2, FTSJ3, UBA2, DVL2, IPO5, XRCC5, ACACA, CC2D1A, CAMSAP3, NUP88, GARRE1, CEP85L, HSPA9, COPG2, HNRNPUL1, MSH2, TNPO1, AMOTL1, EFTUD2, SYCP1, SSRP1, SYNM, RBM27, WASHC5, CCAR2, DSP, GANAB, PFKP, PIBF1, KDM1A, SYT9, CEPT1, UBAP2, TSR1, HGS, TSC1, CASP8, CSPP1, LTN1, CEP131, EIF4G2, HNRNPU, EIF3B, MYO1C, SACK1H, SMC3, SMC1A, DCTN1, OCRL, NUP160, ESYT1, DHX9, FLG2, NPEPPS, ILF3, HDLBP, CEP135, LARP1, TP53BP2, TBC1D2B, TRIM38, ERN1, EIF4ENIF1, CLTC, OBI1, COPB1, CTNNA1, EPRS1, SPECC1, TNRC6C, UBAP2L, CLPX, VPS18, CSE1L, EEF2, IPO4, PRSS3, MRE11, TMF1, DVL3, LUZP1, ACTN4, HCFC1, AMOT, NUP107, CGN, EDC4, TBL3, UGGT1, COPB2, DSC1, LARS1, KIF5B, SPAG5, DIRAS2, DCD, FAM135B, XPO5, IMMT, OFD1, ATP5F1A, IPO9, NNT, HK1, KIF7, AXDND1, PSMD1, GIGYF2, SMARCAD1, VPS51, PSMD2, CEP85, NAA15, EIF3A, DDX21, CANX, CPS1, FASN, SF3B3, MGST1, JUP, SND1, RNF40, FLII, MPHOSPH9, MCM5, PCCA, TFIP11, MEIOC, NUP155, ACLY, EPB41L2, PARP1, XRN1, GPATCH1, UNC45A, MYH9, TTK, GTF2I, IPO7, LYZ, CCNT2, MATR3, TNRC6B, MOGS, LUC7L3, PCM1, ELP1, KIF14, VPS52, TJP2, VCL
